Paper: PMC9886283 (part 226 of 238)
Gene lists read by software from the paper's tables and supplementary files (Rummagene). Names were converted to human gene symbols, whatever the organism studied; row order is not kept.

Column: Table1.XLSX-target_module_dn_symbol-Unnamed_198
Caption: Click here for additional data file
Genes (2487): AARS1 AARSD1 AASDHPPT AATF ABCA6 ABCD1 ABCD2 ABCE1 ABCF2 ABHD11 ABHD14A ABHD2 ABI2 ABI3BP ACAA2 ACACA ACAD10 ACBD4 ACD ACE ACHE ACKR4 ACLY ACO1 ACOT11 ACOT7 ACSF2 ACSL1 ACTB ACTMAP ACTN1 ACTN3 ACTN4 ACTR1B ACTR2 ACTR3B ACVR1 ACVRL1 ACYP1 ADAM23 ADAMTS1 ADAMTS2 ADAMTS6 ADAP1 ADAP2 ADCY3 ADCY7 ADCY8 ADD2 ADGRE5 ADH5 ADI1 ADK ADPGK ADRB1 ADRM1 ADSL ADSS2 AEN AFG3L2 AFTPH AGAP1 AGBL5 AGGF1 AGO3 AGO4 AGPAT5 AGRN AHNAK2 AIF1 AK1 AK2 AK4 AK5 AKAP10 AKAP5 AKAP6 AKAP7 AKIRIN1 AKR1A1 AKR1B1 AKR1B10 ALCAM ALDH18A1 ALDH3B1 ALDH7A1 ALDOA ALG5 ALG6 ALKBH4 ALMS1 ALOXE3 ALPL AMOT AMPD2 ANAPC1 ANAPC13 ANGPTL7 ANK3 ANKRD1 ANKRD46 ANKRD6 ANO2 ANP32B ANP32E ANTXR1 ANXA6 AOC2 AP2S1 AP3D1 AP3M2 AP5S1 AP5Z1 APBB1 APBB3 APEX1 APH1B API5 APLP1 APOD APOL1 APOO APPBP2 ARAF ARB2A ARC AREL1 ARF1 ARFGAP1 ARFIP2 ARHGAP10 ARHGAP15 ARHGAP25 ARHGAP26 ARHGAP32 ARHGEF16 ARHGEF17 ARHGEF28 ARID1A ARID3A ARID3B ARL14 ARL15 ARL4C ARL6IP1 ARL6IP4 ARMC1 ARMC8 ARMC9 ARMCX4 ARMCX6 ARNT2 ARPC1B ARPC3 ARPP19 ARRB1 ARSF ASAP2 ASB13 ASCC3 ASF1A ASF1B ASH2L ASNSD1 ATAD2 ATAD3A ATF1 ATF4 ATF6 ATG3 ATG5 ATP11B ATP13A2 ATP13A3 ATP2A3 ATP2B2 ATP2B3 ATP5F1A ATP5F1B ATP5F1D ATP5F1E ATP5IF1 ATP5MC1 ATP5MC2 ATP5MC3 ATP5ME ATP5MF ATP6V1B2 ATP6V1H ATPAF2 ATXN10 ATXN2L AURKB AXL B3GAT3 B3GNT3 B4GALT1 B9D1 BAG2 BAG5 BAIAP2 BANF1 BASP1 BAX BAZ1A BAZ1B BBS10 BBS9 BCAS1 BCAT2 BCL10 BCL11A BCL2 BCL2L11 BCLAF1 BCR BCS1L BDH2 BDNF BECN1 BEGAIN BEND5 BEX3 BFAR BICC1 BIN1 BIRC2 BIRC5 BLMH BLVRA BLZF1 BMP6 BMP7 BMS1 BNC2 BNIP3 BNIP3L BORA BRAP BRD4 BSN BST2 BTBD1 BTBD8 BTN2A1 BUB3 BUD23 BUD31 BZW1 C10orf88 C10orf95 C12orf43 C14orf132 C1GALT1C1 C1QBP C2CD2 C2CD3 C2CD5 C2orf72 C4BPA C5 C6orf62 C8orf33 CA14 CAAP1 CACNB4 CACNG2 CACTIN CALCRL CALHM2 CALU CAMK1D CAMK1G CAMK2B CAMK2N1 CAMKV CAP1 CAPN11 CAPN2 CAPNS1 CAPZB CARD9 CARF CARM1 CASC3 CASK CASP10 CASP5 CASP6 CASP7 CASP9 CAV1 CAVIN2 CBFA2T2 CBFB CBLC CBR1 CBX4 CBX5 CBX6 CC2D1A CCDC106 CCDC134 CCDC177 CCDC28B CCDC57 CCDC68 CCDC86 CCDC92 CCHCR1 CCL19 CCL21 CCN2 CCNA2 CCNB1 CCNB1IP1 CCNC CCND1 CCND2 CCNE2 CCNF CCNG1 CCR2 CCR4 CCT4 CCT5 CD200 CD2BP2 CD302 CD33 CD36 CD40 CD46 CD63 CD68 CD81 CD82 CDA CDC123 CDC25A CDC25B CDC42EP3 CDC6 CDCA3 CDCA8 CDCP1 CDH18 CDH8 CDH9 CDIP1 CDK1 CDK10 CDK11A CDK19 CDK2AP1 CDK4 CDK5RAP2 CDK7 CDKL1 CDKL3 CDKN2B CDKN3 CDR2 CEMIP2 CEND1 CENPF CENPO CEP162 CEP170 CEP55 CEP63 CERK CES2 CETN2 CFAP69 CHAC1 CHAD CHCHD3 CHD4 CHERP CHKB CHMP1B CHMP2B CHN2 CHPF CHRNB1 CHSY1 CIAO2B CIC CIDEC CIITA CILK1 CILP CIRBP CISD1 CKAP2 CKAP4 CKAP5 CKB CLASP2 CLCN6 CLCN7 CLDND1 CLEC2D CLEC3B CLIC1 CLIC4 CLIC5 CLINT1 CLIP1 CLIP3 CLN6 CLPTM1 CLTCL1 CLUL1 CMA1 CMC2 CMPK1 CMTM6 CNIH1 CNKSR1 CNKSR2 CNNM1 CNNM4 CNOT1 CNOT7 CNOT9 CNTLN COASY COG2 COG5 COIL COL16A1 COL18A1 COL8A2 COL9A3 COLEC12 COLQ COMMD4 COPB2 COPS2 COPS3 COPS6 COPS7B COQ10B COQ3 COQ4 COQ6 COX11 COX15 COX17 COX5A COX6B1 COX6C COX7B COX8A COXFA4L2 CP CPD CPE CPEB1 CPLANE1 CPNE1 CPNE3 CPQ CPTP CRB1 CREBBP CREG1 CRK CRLF3 CRTC3 CRY2 CRYBG3 CSDC2 CSF2 CSNK1A1 CSNK1D CSRNP2 CSRNP3 CSRP1 CSRP2 CSTF1 CTAGE9 CTC1 CTNND1 CTPS1 CTSD CTSE CTSH CTSS CUEDC2 CUL7 CUL9 CUX1 CUX2 CXCL14 CXCL3 CXCL5 CXCL9 CXXC4 CYB5A CYB5R2 CYB5R3 CYBC1 CYC1 CYP2C9 CYP2R1 CYP4F11 CYP51A1 CYP7B1 CZIB DAB2 DAGLA DAPK1 DAZAP1 DBF4B DBR1 DCAF10 DCAF8 DCHS1 DCLK1 DCLK2 DCPS DCTN1 DCUN1D4 DCX DCXR DDAH1 DDB2 DDR2 DDX19A DDX24 DDX31 DDX41 DDX46 DDX50 DDX56 DECR1 DEDD DEF6 DEFB1 DEGS1 DEK DENND1B DENND3 DENND4C DENND5A DENND6B DENR DEPDC5 DEPP1 DGCR2 DGCR8 DHCR7 DHFR DHODH DHRS11 DHRS7 DHRS7B DHX15 DHX9 DIMT1 DKC1 DKK1 DLC1 DLD DLG1 DLG3 DLG4 DLG5 DLGAP4 DLGAP5 DMAC2L DNAAF1 DNAAF2 DNAAF5 DNAH17 DNAI4 DNAJA3 DNAJB1 DNAJB12 DNAJB2 DNAJC10 DNASE1 DNM1L DNM2 DNM3 DNMBP DNMT3A DNMT3B DNTTIP2 DOCK3 DOK2 DOLK DPH5 DPP6 DPY19L1 DRC4 DRC8 DRG1 DRICH1 DSTN DTX3 DUS1L DUSP11 DUSP12 DUSP5 DUSP6 DUSP8 DYM DYNC2I1 EBNA1BP2 ECHS1 ECI2 ECPAS ECT2 EDA EDC3 EDC4 EDIL3 EDN1 EDN3 EDNRB EEF1A1 EEF1D EFCAB11 EFCC1 EFEMP1 EFHC1 EFR3B EGLN3 EHD2 EIF1 EIF1AX EIF2S2 EIF3D EIF3I EIF4A3 EIF4EBP1 EIF4G2 EIF5 ELK1 ELL2 ELMO2 ELMO3 ELOA ELOVL1 ELOVL2 ELOVL6 ELP1 EMC8 EMID1 EMP1 EMP3 EMX2 ENC1 ENDOG ENO1 ENOPH1 ENOSF1 ENTREP1 ENY2 EPB41L4A EPB41L5 EPHA5 EPHB1 EPHB2 EPN3 EPRS1 EPS8 ERAP1 ERBB2 ERCC3 ERCC5 ERCC8 ERH ERI3 ESD ESM1 ESPL1 ESRRA ETAA1 ETFB ETNK1 ETV3 ETV4 EVA1B EVL EWSR1 EXOC3 EXOSC4 EXOSC8 EXOSC9 EXPH5 EXT1 EXTL1 EXTL2 EYA3 EZH2 F3 FAAH FABP5 FABP7 FADS1 FAF1 FAM110B FAM111A FAM114A2 FAM13A FAM162A FAM193B FAM216A FAM3A FAM53C FANCL FAT1 FAU FBLN2 FBN2 FBXL18 FBXL7 FBXO21 FBXO38 FBXO5 FBXO9 FBXW2 FBXW4 FCER1G FCGR2A FCN3 FCRL2 FDFT1 FDPS FERMT2 FEZF2 FGF12 FGF5 FHL2 FKBP10 FKBP1B FKBP3 FKBP4 FLNC FLOT2 FLRT2 FLT1 FLT3LG FNBP1 FNDC4 FOSL1 FOXF2 FOXJ1 FOXJ2 FOXM1 FOXN1 FRMPD4 FRS3 FTL FUCA1 FUS FUT1 FXR1 FXR2 FXYD6 FZD1 FZD4 FZD9 G3BP1 GAB1 GABARAPL2 GABBR1 GABRA1 GABRA3 GABRA4 GABRG3 GAD2 GAL3ST1 GALE GALNT10 GALNT12 GAMT GAPVD1 GAR1 GART GAS2 GATA4 GATD3 GCK GCLM GDAP1 GDI1 GDI2 GDPD3 GEMIN4 GET1 GET3 GFAP GFUS GGCT GGH GINS1 GINS2 GIT1 GJA4 GJA5 GJC1 GLB1 GLB1L2 GLDC GLG1 GLMN GLOD4 GLRX GLRX5 GLTP GLUD1 GMEB2 GMFB GMPPA GNA11 GNAI2 GNAI3 GNAS GNG11 GNG3 GNL3 GNL3L GNRH1 GOLGA1 GOLPH3L GOLT1B GORASP2 GOT1 GPALPP1 GPATCH3 GPATCH8 GPI GPKOW GPN2 GPN3 GPR132 GPR143 GPR157 GPR161 GPR176 GPR183 GPR22 GPR37L1 GPR63 GPRASP3 GPRC5A GPS1 GPX3 GPX4 GRAMD4 GRAP2 GRB10 GRB7 GRIA3 GRIA4 GRIK5 GRIN1 GRK2 GRM5 GRN GRPEL1 GRSF1 GRTP1 GRWD1 GSE1 GSK3A GSS GSTA3 GSTA4 GSTK1 GSTM2 GSTM3 GTF2A2 GTF2E1 GTF2E2 GTF2H1 GTF2H5 GTF2IRD1 GTF3A GTPBP4 GTPBP8 GUK1 GZMA H1-10 H2BC11 H2BC12 H2BC5 H3-3B HACD2 HACD3 HADH HADHA HARS2 HAT1 HCN2 HDAC1 HDAC3 HDAC6 HEMK2 HERC3 HES2 HIC2 HIF1A HIGD1A HIGD2A HILPDA HIPK2 HIRA HIVEP1 HJURP HK3 HLA-C HLA-DQA1 HLCS HMG20A HMG20B HMGA1 HMGA2 HMGCS1 HMGN2 HMGN5 HMMR HMOX1 HMOX2 HNRNPAB HNRNPC HNRNPD HNRNPF HNRNPH3 HNRNPM HOXA4 HOXB6 HOXB7 HOXC10 HOXC5 HOXC8 HOXD9 HPCA HPCAL1 HPS1 HPSE HPSE2 HRH3 HS1BP3 HSD17B12 HSD17B14 HSDL2 HSF1 HSF2 HSP90AA1 HSPA13 HSPA1A HSPA8 HSPA9 HSPB1 HSPB3 HSPB6 HSPE1 HTATIP2 HTR2A HTT HYAL4 HYI IARS2 IBTK ICAM3 ICAM5 ICOSLG IDE IDI1 IDO1 IDUA IER2 IER3 IFFO1 IFRD1 IFT140 IFT25 IFT52 IFT57 IFT70A IGBP1 IGF1R IGF2R IGFBP2 IGFBP5 IGFBP6 IGSF3 IKBKB IKZF3 IL10 IL10RA IL11 IL15RA IL1A IL1B IL1RAPL1 IL1RN IL20RA IL24 IL27RA IL33 IL4R ILF2 ILK IMPA1 IMPACT IMPDH2 INCENP ING3 ING4 INSIG2 INTS12 INTS8 IPO13 IPO9 IQCK IQSEC2 IRAK4 IRF5 IRF9 ISCA1 ISG20L2 ISYNA1 ITFG1 ITGA1 ITGA9 ITGB3BP ITIH3 ITM2A ITPA ITPK1 JADE2 JAK3 JARID2 JCAD JMJD6 JPH2 JPT1 JUNB KANK2 KANSL2 KAT2A KAT7 KAT8 KATNA1 KATNB1 KBTBD11 KCNAB1 KCNB1 KCND1 KCNH2 KCNK10 KCNK2 KCNK3 KCNMA1 KCNN3 KDM2A KDM3B KDM5B KDM6B KDSR KHDRBS1 KHDRBS2 KHSRP KIAA0319 KIF16B KIF18A KIF20A KIF2A KIF4A KIFAP3 KIFBP KIN KIRREL1 KLF10 KLF11 KLF3 KLF7 KLF8 KLHL24 KLK10 KLK12 KNL1 KPNA2 KPNA3 KPNA4 KPNA5 KRT18 KRT23 KRT6B KRT7 KRT8 LAG3 LAGE3 LAMP2 LAMTOR2 LAPTM4B LARGE1 LARP1 LARS2 LASP1 LBR LCN2 LDHB LDLRAD4 LEPR LFNG LGALS3BP LHCGR LHX6 LILRB2 LILRB3 LIMK1 LMAN2 LMNB2 LOXL2 LPAR3 LPIN2 LPXN LRBA LRIF1 LRIG2 LRP10 LRP12 LRRC36 LRRC40 LRRC42 LRRC47 LSG1 LSM2 LSM3 LSM4 LSM5 LSM8 LST1 LTA4H LTBP3 LXN LYPLA1 LYPLA2 LYRM1 MAB21L4 MACF1 MAGED1 MAGI2 MAK MAK16 MALT1 MAN1C1 MAN2A1 MAN2A2 MAN2B1 MAN2B2 MAP2 MAP2K2 MAP2K3 MAP2K6 MAP3K11 MAP3K12 MAP4 MAP4K2 MAP4K4 MAP9 MAPK3 MAPK8 MAPK8IP1 MAPKAPK3 MAPKAPK5 MAPRE2 MARCKS MATCAP2 MAU2 MBD1 MBIP MBTD1 MC4R MCC MCCC1 MCF2L MCM10 MCM3 MCMBP MCPH1 MCTP1 MCUR1 MDH2 ME1 MEA1 MEAF6 MEAK7 MED1 MED22 MED24 MED27 MEGF8 MELK MEOX2 MEST METRN METTL18 METTL25B METTL2B METTL8 MGAT2 MGAT3 MGMT MGRN1 MGST2 MIA2 MICAL3 MICALL1 MICU1 MIER2 MIF MINK1 MIOS MIS18A MITF MKKS MKRN1 MKS1 MLANA MLEC MLF1 MLH1 MLH3 MLLT3 MLX MME MMP17 MMP28 MOB1A MOB3B MOBP MOCOS MOGS MPG MPHOSPH6 MPP1 MPP2 MPRIP MRAS MRFAP1L1 MROH7 MRPL11 MRPL17 MRPL18 MRPL23 MRPL3 MRPL39 MRPL4 MRPL42 MRPL44 MRPL46 MRPL49 MRPL58 MRPS10 MRPS14 MRPS16 MRPS18B MRPS28 MRPS33 MRPS7 MRS2 MRTFB MS4A2 MSANTD2 MSN MSR1 MSRB2 MT2A MTA1 MTAP MTHFD1 MTHFD2 MTMR11 MTMR2 MTMR9 MTOR MTPAP MTSS1 MVD MXD1 MXRA8 MYBL1 MYBL2 MYBPH MYCN MYCT1 MYD88 MYF5 MYL12A MYO15B MYO16 MYO1C MYO1D MYO7A MYO9B MYOM1 MZB1 N4BP2L1 NAA16 NAA40 NABP1 NAIP NALF2 NAP1L4 NARS1 NCAPD2 NCAPG NCAPH NCAPH2 NCBP1 NCBP3 NCF2 NCOA3 NCOA6 NCR3 NDC80 NDUFA1 NDUFA3 NDUFB1 NDUFB11 NDUFB7 NDUFC1 NDUFS8 NECTIN3 NEIL1 NEK1 NEK7 NELFB NELFCD NELL2 NENF NET1 NEU1 NEUROD2 NEUROD6 NF2 NFATC4 NFE2L1 NFIC NFIL3 NFKBIA NFKBIE NFRKB NFX1 NFYC NGDN NGF NHERF1 NHERF2 NHLH1 NINJ2 NIP7 NIPA2 NIPAL2 NIPSNAP1 NISCH NIT1 NKAPD1 NLRP1 NLRP3 NLRX1 NMD3 NME6 NMRK1 NNAT NNMT NNT NOC2L NOCT NOL11 NOLC1 NONO NOP2 NOP56 NOTCH3 NOVA2 NOX4 NPC1 NPHP4 NPIPB3 NPLOC4 NPM1 NPR1 NPRL2 NPTN NPTXR NPY NR1D2 NR2F2 NR2F6 NR5A2 NRBF2 NRL NSD2 NSD3 NSL1 NSMAF NSMCE4A NSMF NT5DC2 NTAN1 NUBP1 NUBP2 NUBPL NUCKS1 NUDT1 NUDT13 NUDT15 NUDT18 NUDT3 NUDT9 NUMA1 NUP210 NUP37 NUP43 NUP50 NUP54 NUP62 NUP85 NUP88 NUP98 NUSAP1 NVL NXN NXT1 NXT2 OAS1 OCA2 OCEL1 OCRL OIP5 OLR1 OMD OPLAH OPRL1 OR12D2 ORC3 OSBPL2 OSGEPL1 OSGIN2 OXA1L OXSM P2RX1 P2RY10 P3H1 P4HB PA2G4 PABPC1 PACC1 PADI2 PAFAH1B3 PAICS PAK1IP1 PAK2 PAK4 PANK2 PANK3 PAOX PAPOLG PAPSS2 PAQR4 PARL PARM1 PARN PARP1 PARP11 PARP2 PARP4 PAX3 PAX6 PBK PC PCBP1 PCBP3 PCDH7 PCDHGA3 PCDHGC3 PCGF3 PCIF1 PCLAF PCLO PCMT1 PCNA PCNP PCNX1 PCOLCE2 PCSK1N PCSK5 PCTP PCYOX1L PDCD5 PDCD6IP PDE1B PDE6D PDE7B PDGFA PDGFB PDGFD PDLIM2 PDPR PDS5B PDZD7 PEBP1 PEG10 PELI2 PEPD PEX11B PEX5L PEX6 PFDN5 PFDN6 PFKL PFKP PFN1 PGAM1 PGAP2 PGAP4 PGD PGLYRP4 PGM5 PGPEP1 PGRMC1 PHB1 PHC2 PHF10 PHF8 PHGDH PHKA2 PHTF2 PHYHIP PI4K2A PI4KA PIAS2 PID1 PIGA PIGQ PIGZ PIK3CA PIK3R4 PINK1 PIP4K2B PIP5K1C PITRM1 PITX2 PKD1 PKM PKN1 PLA1A PLA2G12A PLA2G15 PLA2G4A PLA2G6 PLA2G7 PLA2R1 PLAGL1 PLAGL2 PLAT PLCE1 PLEK2 PLEKHF1 PLEKHF2 PLEKHM1 PLEKHO1 PLEKHO2 PLIN1 PLIN2 PLOD1 PLPPR4 PLS1 PLSCR1 PLSCR4 PLXNB3 PMM2 PMP2 PMPCA PMS1 PMVK PNN PNO1 PNP PNPO PODXL POF1B POGZ POLA2 POLD3 POLDIP3 POLE3 POLQ POLR1E POLR2A POLR2D POLR2F POLR2G POLR3D POLR3E POMGNT1 POMP POMT1 POMT2 POP1 POP5 PPARD PPDPF PPFIA2 PPIE PPIP5K1 PPM1G PPP1CA PPP1CC PPP1R12A PPP1R12B PPP1R13L PPP1R37 PPP1R8 PPP2R1A PPP2R2A PPP2R3C PPP2R5A PPP2R5C PPP2R5D PPP2R5E PPP3CA PPP3R1 PPP5C PPP6R1 PPP6R2 PPP6R3 PRC1 PRCP PRDM1 PRDM13 PRDM2 PRDM5 PRDX6 PREB PRELID3B PRKACA PRKAR1A PRKAR2A PRKCA PRKCQ PRKCSH PRKCZ PRKG1 PRMT1 PRMT3 PROM1 PRORP PRPF39 PRPF4 PRPS1 PRPS2 PRR7 PRRG2 PRRG4 PRSS21 PRUNE1 PSKH1 PSMA3 PSMA4 PSMA5 PSMA7 PSMB2 PSMB4 PSMB9 PSMC5 PSMD11 PSMD14 PSMD3 PSMD4 PSMD8 PSMD9 PSME1 PSME3 PSMG1 PSMG2 PTBP1 PTCD3 PTEN PTER PTGES PTGES3 PTGIR PTGIS PTK2B PTMS PTP4A1 PTP4A2 PTPN1 PTPN11 PTPN12 PTPN18 PTPN2 PTPRB PTPRO PTPRR PTPRT PTPRU PTTG1 PUF60 PUM2 PUS7L PWP1 PYCR1 PYGL PYROXD1 QDPR QRICH1 QTGAL QTRT1 R3HCC1 RAB11B RAB11FIP5 RAB17 RAB1B RAB21 RAB3B RAB4B RAB5C RAB5IF RAB6B RAC3 RAD1 RAD17 RAD21 RAD23B RAD51AP1 RAD51B RAD54L RAE1 RALGAPB RAMP3 RAN RAP1GDS1 RARG RARRES1 RASGRF1 RASL11B RASL12 RASSF1 RASSF2 RBBP5 RBBP7 RBCK1 RBFOX1 RBM22 RBM25 RBM28 RBM34 RBM5 RBPMS RCBTB2 RCN2 RCOR3 RECK REEP4 RENBP RER1 RETREG1 RETREG3 RFC1 RFC3 RFK RFX3 RGCC RGS16 RGS5 RGS9 RHBDL1 RHCE RHEB RIBC2 RMDN3 RMND5B RNASEL RND1 RNF10 RNF103 RNF114 RNF115 RNF122 RNF125 RNF130 RNF138 RNF141 RNF216 RNF220 RNF38 RNF4 RNF6 RNFT2 RNGTT RNMT RNPS1 ROBO4 ROCK2 RPA1 RPA3 RPA4 RPIA RPL13A RPL14 RPL15 RPL17 RPL18 RPL19 RPL23A RPL24 RPL26 RPL27 RPL27A RPL3 RPL31 RPL32 RPL34 RPL35 RPL35A RPL37A RPL4 RPLP1 RPP14 RPP30 RPP38 RPP40 RPRM RPS12 RPS14 RPS15A RPS19 RPS2 RPS23 RPS24 RPS27 RPS29 RPS3 RPS4X RPS4Y1 RPS6KA6 RPS8 RPS9 RPSA RRAD RRAS RRM1 RRP1B RRS1 RSAD2 RSBN1 RSL1D1 RSRP1 RTL8C RTN2 RTN3 RTP4 RTRAF RUNX1 RUVBL1 RWDD1 RYK RYR1 RYR3 S100A10 S100A11 S100A13 S100A2 S100A3 S100A4 S1PR5 SAC3D1 SACM1L SAFB2 SAMSN1 SAP18 SAP30BP SAR1A SARDH SBNO2 SBSPON SCAF8 SCAMP2 SCAND1 SCARB1 SCCPDH SCG3 SCG5 SCGB1D2 SCN1B SCN3A SCN4A SCNM1 SCNN1D SCRG1 SCRN3 SCYL3 SDC4 SDF2L1 SDHA SDHB SDHC SDR39U1 SEC11A SEC16A SEC23A SEC24C SEC31B SEC61A1 SEC61B SEH1L SELENOW SELPLG SEMA3B SEMA4A SEMA4F SEMA6A SENP6 SEPHS1 SEPHS2 SERBP1 SERF2 SERPINB5 SERPINB6 SET SETD4 SETDB1 SF3A1 SF3B4 SFPQ SFRP5 SGCB SGMS1 SGPP1 SH2D2A SH3BGRL SH3BGRL3 SH3BP4 SH3GLB1 SHARPIN SHCBP1 SHLD2 SHMT1 SHOC2 SIGLEC7 SIGLEC8 SIGLEC9 SIRPA SIRT4 SIX1 SKA1 SKIC8 SKP1 SLC14A1 SLC14A2 SLC15A1 SLC15A3 SLC16A1 SLC16A10 SLC1A5 SLC22A3 SLC22A5 SLC24A2 SLC25A1 SLC25A11 SLC25A13 SLC25A15 SLC25A16 SLC25A24 SLC25A32 SLC25A37 SLC25A38 SLC25A5 SLC25A6 SLC28A3 SLC29A3 SLC2A4RG SLC30A9 SLC34A2 SLC35A1 SLC35C1 SLC35H1 SLC38A1 SLC38A7 SLC43A1 SLC4A8 SLC5A1 SLC67A1 SLC68A1 SLC6A9 SLC7A1 SLC7A5 SLC7A6 SLC7A8 SLC9A1 SLC9A2 SLCO1A2 SLF2 SLIRP SLITRK2 SLK SMAD1 SMAD2 SMARCA4 SMARCA5 SMARCC1 SMARCD2 SMARCE1 SMC2 SMC4 SMCO4 SMNDC1 SMPDL3A SNAP91 SNAPC4 SNCAIP SNED1 SNF8 SNRNP200 SNRNP25 SNRNP27 SNRNP40 SNRPB SNRPD1 SNRPD3 SNRPF SNW1 SNX17 SNX24 SNX6 SOAT1 SOCS1 SOCS7 SOD1 SORBS1 SORCS3 SORD SORL1 SOSTDC1 SOWAHC SOX17 SP1 SP110 SP140L SPAG5 SPAG9 SPATA7 SPATS2L SPCS1 SPDEF SPDL1 SPI1 SPN SPOCK3 SPOP SPOUT1 SPRED2 SPRYD7 SPSB1 SPTBN4 SPTLC2 SQSTM1 SRI SRPRB SRPX SRRM1 SRSF3 SRSF7 SSNA1 SSR1 SSR2 SSRP1 SST SSX7 ST3GAL2 ST8SIA3 ST8SIA5 STAMBP STARD7 STAT6 STC1 STK25 STK39 STK4 STMN1 STMN3 STOML2 STRADA STRN STRN4 STUB1 STX6 STX7 STXBP2 SUCLG2 SUCO SULF1 SULT1A1 SUMO3 SUV39H1 SUZ12 SV2A SYN1 SYNE1 SYNGR1 SYNGR2 SYPL1 SYT13 SYT17 SYT5 TACC3 TACO1 TAF11 TAF2 TAF5 TAF5L TAF6L TAF9B TAOK3 TAP1 TARBP1 TARS1 TASL TASOR TATDN2 TBC1D13 TBC1D16 TBC1D5 TBC1D8B TBCA TBKBP1 TBL3 TBP TBX21 TBXAS1 TCAF1 TCF7 TCIRG1 TCP1 TDRKH TECPR2 TECR TENT5A TEP1 TERF2IP TES TESC TESK1 TET3 TEX261 TEX264 TFAM TFDP2 TGFBR1 TGM2 THAP10 THAP11 THAP4 THBS2 THEMIS2 THNSL1 THOC5 THOC6 THOC7 TIA1 TIAL1 TIMELESS TIMM8B TIMP1 TIPARP TIPIN TK1 TKT TLCD3A TLE1 TLE3 TLK1 TLK2 TLN1 TM2D3 TM9SF3 TM9SF4 TMA16 TMBIM6 TMCO1 TMED1 TMED2 TMEFF1 TMEM106B TMEM109 TMEM11 TMEM120B TMEM14A TMEM158 TMEM161A TMEM185B TMEM187 TMEM243 TMEM259 TMEM267 TMEM33 TMEM35A TMEM39B TMEM40 TMEM41B TMEM45A TMEM50A TMEM8B TMEM97 TMEM9B TMF1 TMPRSS3 TMSB10 TMX1 TMX4 TNF TNFRSF10B TNFRSF10D TNFSF15 TNIP1 TNKS2 TNN TNRC6B TOMM70 TOP2B TOP3B TOPBP1 TOR1AIP1 TOR3A TP53 TP53BP2 TPBG TPCN1 TPD52L2 TPI1 TPM1 TPRKB TPX2 TRABD TRAF3 TRAM1 TRAM2 TRAPPC3 TRAPPC8 TRIAP1 TRIB1 TRIB3 TRIM23 TRIM33 TRIM44 TRIM46 TRIM62 TRIM68 TRIM9 TRIP6 TRMT1 TRO TRPM1 TSC1 TSC2 TSC22D2 TSGA10 TSHZ2 TSPAN12 TSPAN14 TSPAN2 TSPAN4 TSPAN6 TSPO TSPYL2 TTBK2 TTC12 TTC19 TTC22 TTC3 TTC39A TTC9 TUBA4A TUBA4B TUBA8 TUBB TUBB6 TUFM TWF2 TWIST1 TXLNA TXN2 TXNDC9 TXNRD1 TYK2 TYMS U2AF1 U2AF2 U2SURP UAP1L1 UBA52 UBAP2 UBE2C UBE2G1 UBE2I UBE2M UBE2S UBE2V2 UBE2Z UBE3A UBE4A UBL3 UBL4A UBR4 UBR7 UBTD1 UBXN4 UFL1 UFM1 UGCG UGDH UNC13A UNC93B1 UNG UPF3A UQCR10 UQCRC1 UQCRC2 UQCRFS1 URB2 URM1 UROS USE1 USH1C USO1 USP12 USP13 USP15 USP18 USP2 USP22 USP3 USP33 USP47 USP49 UST UTP11 UTP18 UTP6 UTRN UXS1 UXT VAMP1 VAMP5 VAPA VAPB VARS1 VAT1 VCP VDAC2 VEGFB VGLL3 VGLL4 VHL VIM VOPP1 VPS11 VPS13A VPS16 VPS26A VPS28 VPS35 VPS72 VPS9D1 VRK1 VRK3 VSIG10 WASHC4 WASHC5 WDR1 WDR43 WDR47 WDR70 WDR73 WDR76 WFDC1 WFS1 WHR1 WHRN WIPF2 WLS WNT5B WRN WSB2 WWP2 WWTR1 XDH XPNPEP1 XPO6 XPO7 XRCC4 XRCC5 YARS1 YBX1 YBX3 YJU2 YKT6 YLPM1 YME1L1 YPEL5 YTHDC1 YTHDF1 YWHAH YY1 YY1AP1 ZBED5 ZBTB22 ZBTB24 ZBTB6 ZC2HC1C ZC3H11A ZC3H13 ZC3H15 ZC3H3 ZC3HAV1 ZCCHC4 ZDHHC24 ZDHHC4 ZDHHC6 ZDHHC7 ZEB1 ZER1 ZFAND6 ZFHX2 ZFP30 ZFR ZFR2 ZFYVE26 ZMIZ1 ZMPSTE24 ZNF112 ZNF135 ZNF136 ZNF142 ZNF154 ZNF215 ZNF217 ZNF22 ZNF235 ZNF236 ZNF248 ZNF250 ZNF254 ZNF277 ZNF281 ZNF282 ZNF34 ZNF35 ZNF350 ZNF365 ZNF391 ZNF395 ZNF428 ZNF440 ZNF446 ZNF468 ZNF506 ZNF518A ZNF557 ZNF592 ZNF623 ZNF667 ZNF668 ZNF672 ZNF75D ZNF771 ZNF79 ZNF821 ZNF862 ZNHIT3 ZSCAN16 ZSCAN9 ZSWIM8 ZWINT
